Gene lists read by software from the paper's tables and supplementary files (Rummagene). Names were converted to human gene symbols, whatever the organism studied; row order is not kept.

Genes (14): S100B STAG3 CCL5 CDH2 IL18 TNFSF13B ENO2 ICAM1 F11R DEFB4A DEFB1 SELP A2M GFAP
Column: mmc1.docx-4-Supplementary_Table_5_Immunoassay_details_and_characteristics
Caption: Multimedia component 1

Paper: PMC9287150
